Paper: PMC2751787
Source: Rummagene, which extracts columns of genes from supplementary tables. Genes are given as human symbols even where the study used another organism, and not in the table's order.

Column: 1471-2164-10-430.nxml--Unnamed_0
Caption: of 14 genes and all 4 transcripts found differentially expressed from Experiments 1 and **2**  Differential gene expression by microarray and RT-PCR analysisSequenceGenes up-regulated by ACTH treatmentARL10ASALPRAX-1C-TSKICERHSD17B7STARSC4MOLPISDATF4FKBPGenes down-regulated by ACTH treatmentMYPNKCTD1NARFLNCB5RGenes differentially expressed in high and low ACTH response groupsNUDT5AGT2CCNG1
Genes (15): KCTD1, STAR, CCNG1, PISD, ASL, CIAO3, TSPOAP1, NUDT5, MSMO1, ARL10, MYPN, HSD17B7, CREM, ATF4, AGXT2
